Paper: PMC11788232
Gene lists read by software from the paper's tables and supplementary files (Rummagene). Names were converted to human gene symbols, whatever the organism studied; row order is not kept.

Column: 401_2025_2846_MOESM1_ESM.xlsx-Sheet1-Unnamed_1
Genes (34): ALK ATM ATR ATRX AXL BCOR BRCA2 CDKN2A DDR1 EGFR FGFR3 H3-3A IDH1 JAK3 KIT MLH1 MSH2 MSH6 NF1 NOTCH1 NOTCH2 PDGFRA PIK3CA PIK3R1 PPM1D PTEN PTPN11 SETD2 SMO SPEN SPRED1 SRC TP53 TYRO3
